Paper: PMC10655356 (part 2 of 2)
Source: Rummagene, which extracts columns of genes from supplementary tables. Genes are given as human symbols even where the study used another organism, and not in the table's order.

Column: 13024_2023_673_MOESM3_ESM.xlsx-LysoAPEX_GRN_KOvsWT_filtered-Gene_Symbol
Caption: Additional file 3: Supplementary Table S2. Proteomics and statistical results for Lyso-APEX, Lyso-IP, and Lyso-BAR. Source data for Figs. 1, 2 and 3
Genes (464): PFKP GTPBP4 HMGN3 PTTG1IP CD63 NTPCR RMDN3 SAFB SRSF3 RAP2C CCDC124 MRPS24 GAR1 CRABP2 ANKLE2 SURF6 RBM15 CMBL RASSF2 KNOP1 TRMT1 ACTA2 MYO1D EP400 EIF2AK2 VPS11 SRSF7 PANK2 NUP210 BMS1 HMGA1 MTFR1L TRIM22 HDGFL3 UTP11 GNL2 RPL31 FDXR SYN1 MYO1C ZNF512 RAB13 ZFYVE9 FLOT2 TCOF1 RRP1 SECISBP2 ACP2 TBC1D9B MON2 SNX3 TSPYL5 ESYT1 CHD2 FCF1 TOM1L2 GOPC LAMP1 ASCC3 TSLIG3A ZSCAN20 CRIP1 CCP110 ALDH1L2 BOP1 VPS29 LAMTOR2 ZNF691 ATP6V1C1 YBX3 PAK5 CCDC86 VTI1A ASNS KIF21B EEF1A2 FLOT1 RND2 GOLGA2 OAS3 SMAP2 H1-6 ZNF706 AARS1 ABLIM3 RBM28 PHIP FGF2 FNDC3B KMT2A GAA RPL26 PDK1 UBP1 ANKRD13A SNX27 FGD5 RPL13 PRKCG SNX12 DNPEP PRKACB ISYNA1 HP1BP3 BLVRB NPC1 MACROH2A2 AURKAIP1 PREB ZNF512B SLC25A15 CLCN3 SYNRG DMXL1 GEMIN6 APPL2 MGST3 PDE2A RBM6 SLC38A7 ATP2B2 RAP2B PELO COPS6 NOP14 EIPR1 SZT2 RAB9A TSC1 RAB7A SELENOH STARD3 MTCL1 RBM15B STXBP1 TRIM2 MKRN2 UBE3B RBM33 VPS72 ZC3HAV1 PPP1R21 VPS13C CAMKV ATL1 ACBD3 DDX54 RSL1D1 MACROH2A1 ATP6V1B2 MAPK3 NSA2 RDH14 UTP18 ZIC2 ANXA7 VPS18 TRIM21 ARFGEF3 PALS2 HINT3 PITPNM1 CAMK1 RPL37A WDR33 SV2A HNRNPA3 RRAGD FTL USP32 CSNK1D ARL15 MAGEB2 MPHOSPH10 MIOS RAB39B ELMO2 PPP6R3 GNAO1 ZDHHC13 RPL35 WWP2 DNAJC5 ARL8A PPP1R37 DNMT3A WARS1 ATP6V1H CTIF PTPN23 SRRM1 CSNK1A1 CDC50A LAMTOR1 NBAS RABL3 PI4K2A SLC12A9 SLC1A4 MCF2L ESYT2 FER CEP57 SELENBP1 ODF2 MYCBP2 MVP MBD2 TOM1 ZFPL1 RPL27 WBP2 ZNF442 TOLLIP PACS1 CFAP20 PCCA NUMA1 RFC3 TEX10 ZC3H4 ITGA3 ANXA6 SARS1 HERC4 TTC39A BRI3 VWA5A AGTPBP1 UNC13B UTP14A PCNT RUNDC3A TPPP3 CLCN6 STARD3NL DEPDC5 NTRK3 KIF1A CMPK1 SIDT2 VTI1B ATP6V0D1 DNTTIP2 BUD23 CCDC71L CHTOP HMOX2 SBF2 RPL36 COMT PSEN1 RPL26L1 TMEM106B LYPLAL1 ISG20L2 PCDHA6 PLBD2 RTN4 GDF15 PTPRN LAMP2 BRK1 WDR41 VIRMA LANCL2 EFL1 THUMPD3 CSNK1E RIC8A VGF NOL10 OXR1 ATP8A1 VPS26B BCLAF3 ATP6V0A1 CLCN7 RPS15 FTH1 ARL8B TRANK1 RRAGB ATG12 NOC3L FTSJ3 GNAQ MINDY1 RPF1 ZNF48 RPL14 RRP1B SNX17 PCF11 CCDC59 EXOC4 RPL19 WDR24 SEC24B SEC16A ARVCF TKFC PRKAR2B SLTM DEF8 H1-0 ASS1 RPL29 EML4 FBXO3 LARP6 NGLY1 CLN3 GRIP1 STK11IP FSAF1 CDK5RAP2 HMGA2 MDC1 C1orf35 GDAP2 PURA COMMD3 GPR155 PSAP GNAZ SPG11 ACSS3 PIP4P2 AHCTF1 DGKZ CBX8 TBCK CRIPT ABCA3 PLCB1 PNPLA6 SCARB2 MAPRE3 NOP53 ANXA11 BSDC1 FUS H3C1 PNKP AGAP1 IGF2BP2 NUB1 LIG4 MAPRE2 SLC29A3 MYBBP1A WDFY3 PDE4DIP RALGAPB GFPT1 PAM DNAJC6 NAPG PUM3 PRKCD WDR46 CPD SNAPIN TMEM63B TMEM192 RPL32 RRAGA TRAPPC9 SNAP29 DGLUCY ZFYVE21 FCSK CEP68 PRKCA SNRNP27 CPNE7 TCF20 GNS UNC119B ARMCX1 DHX57 TRIP11 ABHD6 MICALL1 TTC27 SERPINB9 GABBR2 SF3A3 EEA1 ABCB6 ENO2 PARP4 CTSD AKAP1 GNG3 PIP4P1 MFHAS1 INHBE GFPT2 MAP7D1 LGALS3 ATP6V1G2 ZC2HC1A SLC7A14 PPP2R3A ATP13A2 PRKCB NISCH ZNF24 ATL2 TAF15 TES RRS1 RPS27A ARHGEF2 EML2 WDFY1 RPS7 SLC36A1 ATP6V1A PRKAR2A OCIAD2 NACAD SAMHD1 YY1 CRABP1 ARFGEF1 UTP3 SMNDC1 RPF2 LYSMD1 RPL4 CNTNAP1 LMNA PLEKHM3 STX7 RBM14 CAPN2 PITPNM2 CYSTM1 UPF3B FRG1 TFCP2 RPL7A NCSTN SLC18A3 RRP36 PLCL1 MACO1 MYO5A LZTS2 STRBP POLR3B STX12 ZNF787 TSTD1 EHBP1 SLC2A13 SYT1 MYO1B NSD2 GREB1 RRAGC

Column: 13024_2023_673_MOESM3_ESM.xlsx-LysoIP_GRN_KO_vs_WT_Filtered-Gene_Symbol
Caption: Additional file 3: Supplementary Table S2. Proteomics and statistical results for Lyso-APEX, Lyso-IP, and Lyso-BAR. Source data for Figs. 1, 2 and 3
Genes (251): ZNF8 GUSB PTTG1IP GRINA PPIH SLC36A1 CD63 F2R CLCN6 ZFTA SLC26A11 ERCC6 MAPK11 ADPGK ASAH1 PLA2G2E RRAGB ARHGAP11A SERPINE2 REPIN1 KLF12 FUCA2 DPP7 ZCCHC17 LAMTOR5 PPT1 RBM11 RFC3 B3GAT1 RFFL HMGXB4 C2CD3 ATP6V0A4 RRS1 CLN5 LHX5 CTSK BMS1 BLOC1S1 MYO1A CSGALNACT2 ATRAID DESI2 DSC2 APTX TSPAN13 RAB9B GGH IDS ZDHHC20 PIP4P2 CEP70 STARD9 BET1 RPGRIP1 GDAP2 SAXO6 DEF8 TPP1 SH3GL3 GCA PPP1R37 PLD3 SCPEP1 BLMH ARSK KCNK10 ARL8B FUCA1 LAMA4 MCM2 KAT6A MYO9A RHOBTB2 PXDN PLA2G15 FOXJ3 MRPL35 AGA CCDC59 DIPK1A EPHA6 SLC38A7 KLHDC10 CTSB CTSF NAGLU TMEM63B PRKX HOMER3 DCAF12 UHRF2 KLHDC4 ANKMY2 OSBPL9 ARL8A ZDHHC3 CRHBP ARSA CYP2D6 MCF2L2 FAT2 SLC12A1 PLEKHA2 PWWP2A MED21 TTYH3 LAMTOR4 VMA21 TRMT5 PIAS1 NPC1 CBLN2 SLC35E2B KHDRBS2 LRRC45 FIGN WNT9A ZBTB45 TTC3 HEXB NAAA SLC17A5 TMEM106B CNIH2 TPRA1 LMBRD1 TRIP12 GNS ZDHHC19 SLC17A1 GLA ZNF587 RNF167 USHBP1 DOCK5 RAB31 FAM20C SCRN3 ABCC10 LRRN3 CNTROB CLN3 ZNF652 MCOLN1 KDM4B PLBD1 SCARB2 NPC2 EFCAB5 MAN2B1 GLB1 STX8 ARSI MGAT5B PTBP1 LAMTOR3 SPPL2B CTSZ SEH1L FAM76B DENND6B PCYOX1 CHSY1 LAMTOR1 RUNDC3A ACP2 VAMP7 BCAM MANBA KXD1 SIDT2 STX7 SOS2 GALC CHPF2 NEK11 TMEM59 KPNA1 SLC17A2 ZNF417 PLEKHM3 TSPAN6 N4BP1 SNRNP48 SGCE TMEM184C UBL4A PARP1 GRK7 ELL3 TMEM163 VAMP4 GRN SDC1 NOTCH3 FRRS1L TPST2 ITFG1 STARD3 CTSC TMEM175 LGMN SLC17A4 LRP6 MCM3 BET1L POLB PHF8 BACH2 TMEM35A VTI1B NEU1 ZNF697 SLC12A9 NTF3 HDHD2 RNF152 ISLR2 ST8SIA4 WDFY4 ARSB MYO10 STS USP6 SOX11 NAGA CTSD CTSV RPP38 SHROOM1 ZDHHC21 GAA GPATCH8 SPPL2A RNF13 PSAP FTL FHIP2A IDUA GATC HEXA PLBD2 SLC29A3 SLC45A4 CLCN7 ZBTB9 NGFR VTI1A LAMP1 TESK2

Column: 13024_2023_673_MOESM3_ESM.xlsx-LysoBAR_GRN_KO_vs_WT_Filtered-Gene_Symbol
Caption: Additional file 3: Supplementary Table S2. Proteomics and statistical results for Lyso-APEX, Lyso-IP, and Lyso-BAR. Source data for Figs. 1, 2 and 3
Genes (144): CAND1 ABHD6 STX1A CLCN6 CNP SLC25A3 PRKCB HSPH1 AP2A1 HSPA4 CTSB UAP1L1 CTSD DNM1 PIP5K1C WASF1 NCDN SEPTIN5 SLC25A11 CCT4 MAP1B GFAP SNAP91 CLCN7 KIF2A SLC1A2 STX1B SNX27 AP2B1 TXNRD1 AP2A2 SCARB2 SLC30A3 ATP6V1C1 VPS35 MAOA SIRT2 SLC3A2 ANK3 NDRG1 ITM2C WDR7 TECPR1 HSPA8 TPI1 AP3B2 LAMP1 ABR EPDR1 CRMP1 TPP1 RAB10 MIOS SV2A RAB5C MAL2 VTI1B RAP1A MIF ATP6V0A1 VPS18 VAMP2 VPS16 SLC25A22 SLC6A11 SNAP25 PYGB RPL13 PRDX2 MTCH2 EEF2 GLUL NDRG2 GDA PCBP1 SYT1 PIP4P2 RPTOR BSN HAP1 PRDX6 NAPB LAMTOR1 HEXB ADD1 ATP6V0D1 TPPP PSAP DLG4 LAMP2 NEDD4 KIF1A STXBP1 PPT1 CADPS PLAA ATP2B2 ATP8A1 ATP6V1H PLD3 NDUFA9 CCT8 SCRN1 VDAC2 ARL8A USP5 ATP2A2 GNB2 MAP6 SH3GLB2 GPM6A VDAC3 RAB3A RASAL1 MAPK1 ATP6V1A SYNGR3 VPS39 NPC1 DYNC1H1 MGLL GOT1 ARPC1A SEPTIN7 TSG101 PFKP VPS11 ATIC CAMKV ALDH1L1 PHGDH BIN1 CSDE1 SEH1L ACTR3 SLC12A5 TMEM106B PFKM ACTN1 C1QA ACSL6 GRIN2B ATP6V1B2 KCNA1

Column: 13024_2023_673_MOESM4_ESM.xlsx-Protein_half-lives_KOvsWT-Gene_Symbol
Caption: Additional file 4: Supplementary Table S3. Global protein half-lives and statistical results for WT, GRN-KO, ptKO, ptMut, and ptWT i3Neurons. Source data for Figs. 4, 5 and 6
Genes (1995): NMT1 DPYSL2 MSMO1 CHAMP1 LDHB YWHAB PSMA3 STAM SNCA ADISSP TP53I11 SEC61G TIAL1 DYNLL1 MYEF2 RSF1 PLCL1 NDUFS1 BAX GATD3 LAMP1 NAP1L1 IGF2BP2 ISOC1 CHERP CADM1 TSC22D3 CORO1B TXN2 RAP1GDS1 RPL36A CD81 TRAP1 RPL35A CRYZ NDUFA8 ZNF326 PDCD6 CLIC1 TM9SF2 EIF2S3 IMMT SYNCRIP AK3 PDIA4 ILKAP COX17 PIKFYVE AGAP3 GOLPH3 EWSR1 IST1 PHF6 GSTO1 SNAP25 SNCB CTNNBL1 IFT27 H3C15 BCORL1 PSMB5 COTL1 DBI RPS16 KPNA6 IARS1 PPP2R2A GNS PLBD2 KDM1A GLRX RPL13A LSM6 ARFGAP2 NECAP1 HNRNPLL EIF5A H4C1 MTIF2 SNAP91 GPI STAU2 RAB8B PSAT1 STRN4 USP10 EDF1 CDC50A SNRPC HNRNPU RBMX AKR1A1 GORASP2 ACTN4 TUBB3 PLPPR3 KIF5B TOP2B SRP72 PALM PSMB1 TIMM9 FKBP2 MPDU1 CD99L2 POR SYNPO2 MAP1S XPOT WDR47 PIP4P1 RPS20 CBX1 DNM1L LINGO1 ATP2C1 GNL1 XPO7 CNTFR FTH1 PUDP RO60 TIMM10 ANP32A EIF3B SCD TIGAR RPL32 FSD1 MACROD1 ENSA DNAJC6 RPL18 VAMP2 KPNB1 RAN CCT3 DCTN6 GLB1 BACC1 VCL CLPP LANCL2 TAF15 FDPS TPD52L2 UBAP2L HRAS SSRP1 CDH2 EPN1 PTN ELMOD2 PRKACA INA TAGLN2 ATP5MF YTHDF1 NEDD8 PSMD10 GPX4 PSMD7 TOP1 PDIA6 TTLL12 WBP2 NDUFS2 PDHA1 AHSA1 PPP1R7 GABARAP RNF40 SEPTIN7 SLC39A10 RBM12 ADRM1 TPP2 PI4KA AP3M1 PAICS RPL37 FKBP8 DCTN2 VPS4B NDUFA2 ATIC TMED7-TICAM2 MDH1 ATXN2 GLO1 MRPL12 ZMPSTE24 FADS2 DECR1 CLTA RPL13 SEC61B HARS1 VDAC2 ADSS2 AP1S2 SUMO3 DDX6 ARPC4 SYNRG EIF5B ACTR3 CIAPIN1 CLASP2 UCHL3 BAG6 HSD17B4 PCP4 NTM VPS26B DDX46 HNRNPH2 HEBP2 RPS3A RDH11 CAPZB TUBB4A DCUN1D1 NSF COPS4 HIGD1A IDI1 SNRNP70 SNRNP27 TSN LAMTOR3 LMNB2 ACAT1 NONO MAPK8 RCN1 FABP5 MSH2 SH3GLB1 ALDH1B1 RPS28 DNM1 LBR SRSF9 RPA3 UPF1 PDE6D TUBB MAP1LC3B GHITM LAP3 PRDX1 PABPC1 SOD2 PPP3CB ITM2B AP1B1 MARK3 ATRX SEPTIN6 PPP2R5D PFN1 GPX1 DAP3 SRI NUCKS1 U2AF2 SRSF2 TMED2 SARNP CD47 SART3 FYN SET CNDP2 HACD3 FKBP3 NAMPT SCGN DHX33 BLVRA PFDN2 CERS6 LIMD2 POGLUT1 AIP SEC23IP IARS2 DARS1 RPLP0 CEP170 PSMC1 KARS1 DLAT RPL10A RPA2 COX7B ELOC CYRIA SLC25A1 SLIRP UQCRB TMOD3 CPSF6 TXN SUMO1 PRKAA1 GNA13 MAPK1IP1L SNRPA SNRNP40 AFG3L2 RPL38 MYO6 SUB1 CRABP1 ARL3 NAV1 PGM3 PPP1CB UBE2V2 RTCA TOPAZ1 PTGR1 KTN1 EIF3K CNBP DDX17 AIFM1 METAP1 ARPC1A CAT RPS3 PAPSS1 SELENOI RPS2 RUFY3 TBL1XR1 PSMC4 ATAD1 PRKDC TRIM3 RPS29 RAB18 HK1 PRDX6 EPB41L2 PTPA NUDCD2 TPT1 ARL8B EIF3E SEPTIN5 PAK2 HECTD4 NBEA NPC2 KPNA3 PSMA1 FTO NFXL1 DYNLRB1 PLRG1 LRPPRC CMPK1 LARP1 LUC7L2 TMEFF2 ATP1A1 MRPL44 DNAJB11 DPYSL5 RPL14 DPYSL4 RBMS1 CPSF7 PCSK1 LDHA ABCF1 CYCS ELAVL4 MDK FLNA ARFGEF1 SNRPD2 SF3B6 DSTN TERF2IP PSMD13 SBDS RPL10 OAT ERGIC1 H1-10 AP3B2 FLII RAB4A NUDT11 ILF2 FASN ALDOA LARS1 NAA15 SEC61A1 COL15A1 DHX30 DYNLT1 NDRG4 CAB39 CADPS GNAO1 SCAPER PRKCB PGRMC1 NANS PITRM1 RPN2 CHD4 SPTBN2 PMPCB GCN1 EMD TOMM40 VAPB PFDN4 ATAT1 RPL31 ECPAS CHID1 SAP18 DDAH2 NFASC CMYA5 HMGB2 CYB5R1 DYNC1H1 CYRIB POTEE STK24 MTAP NAA10 CMIP NIN H1-4 IPO9 PRDX2 EIF2S2 PSAP ARPC3 CNOT12 TNPO2 PPIP5K2 TMED9 H3-3B NCS1 TECR PIN4 IMPA1 HNRNPA2B1 KLC2 RPS6 SLC39A7 SRRM2 HNRNPAB TCP1 OSBP RBM3 CTNNA2 CDC37 RALY NUP58 ZYX GSR PPIA PPFIA3 HSPA12A OXCT1 CNTNAP2 TBCB EIF4EBP2 MAT2B ALYREF ECH1 LLGL1 SRSF6 MICOS13 SRSF11 MYH9 NAXE CTBP2 FARSA RPL23A MARCKS RAB3A EXOC7 ACTR10 PRKCE YTHDF2 EIF4B CSNK2A1 DHRS7 IPO7 NLN PSMD1 NACA IRGQ CADM3 DNAJC8 FNBP1L RPL7A LSM2 MICAL1 RALA ACO2 ECHS1 NOP56 PTMA CPLX2 DDX1 PPA2 ERO1A ARL6IP5 NDUFV1 POLDIP3 SRSF5 BUB3 ATP8A1 TSPAN3 CRIP2 CBX3 LRRC47 KIF3A SCUBE1 SLC25A5 SKP1 PGAM5 DNAJB1 CARHSP1 TCAF1 COPS5 LY6H H3C1 MAP2 NRDC PPP1R9B TOM1L2 GNAI3 ALDH4A1 NOVA2 UBA1 OCIAD1 COPE TKT APMAP TMPO GRB2 ERVK3-1 SRRT RPA1 NEO1 SERP1 ADGRL3 ELOVL5 CGGBP1 MAP2K1 AARS1 COX6C ETF1 ARPC5 MIX23 TRIM2 HNRNPR YTHDC1 ERP44 BLMH TIMCC TAOK1 WDR82 RAP1B EPRS1 TUBB2A TMEM35A MAP2K4 TMOD2 SNRPE SV2A TXLNA SRPK1 HTATSF1 HSD17B10 CKMT1A PABPN1 HMGCS1 ZFR BPHL DR1 SEC11C BCAT1 PLXNA4 CSDE1 PFKL TFAM SAFB RPS23 FLNB EEF1A1 GDPD1 NDUFB3 GLUD1 TUFM NIPSNAP3A CDK5 UFD1 DLG3 HSPA5 UBQLN1 TXNL1 THRAP3 ANP32E MCM3 FDFT1 DNAJA1 PSMA5 APP PSMC6 PDHB IGF2BP3 MAP4K4 NLGN4X TCFL5 PDCD5 DYNC1LI2 GTF2F1 MAP1B EIF1AX SNRNP200 ACADVL RBBP9 VPS29 ATP5ME RAB14 MAT2A TPD52 UFM1 SSR4 ANK2 PDXK MAGOH PTPN1 TRAPPC6B MTREX SNX30 BCAP31 ERH STIP1 SNRPN ATP6V1B2 SUCLA2 HSPA1B SHMT2 P4HB ARF1 NUCB1 UQCRFS1 DNAJB6 AP2S1 CSNK2A2 SLC25A3 LETM1 JPT1 SRP54 MAPT OGDH DHCR24 PPP1R8 TMED10 GPRIN1 COPA ARCN1 PPP1R14B DDX39A MDH2 PHPT1 CUL4B RPS8 UCHL1 GRIPAP1 IPO11 LARS2 TRIM28 DCTN5 NAE1 P2RX3 ATP6V0A1 PPP1R1C NUDT5 LASP1 EIF2B5 EIF3J HNRNPUL1 RAB5C EEF1D PTBP1 TMSB4X HDGF SFPQ HNRNPD CALM2 MAP2K6 ENY2 OGT MPST TCEA1 NCAM1 VAT1L CTTN SUCLG1 NIPSNAP1 APOO ARL2BP SLC25A4 GGH PPM1G RAB5A PGLS NDUFA5 RBM14 PRKAG1 BSG YKT6 RPN1 CARM1 EIF3G PAK1 GDAP1L1 CNN3 AK2 ATP5MK PAFAH1B1 MTPN TOMM70 CALB2 TPM2 SPTY2D1 FABP7 CHGA PIN1 MAPK1 MLEC YWHAH STK39 TUBA4A ADH5 NOP58 RAB6A CTNNA1 RABGAP1 HMGA2 UGGT1 SUGP2 TMA7 DHX9 BTF3 RPL7 AP1M1 CAPNS1 SPCS3 SRP68 EEF2 PSMD12 AFAP1 PDHX EIF3L HMGA1 CTBP1 LSM4 CAPRIN1 VBP1 AGFG1 ST13 PIP5K1C DNM3 CLIC4 ALDH3A2 TAGLN3 ZC2HC1A CUL5 GNG5 TCERG1 UBE2D3 MVK IER3IP1 RACK1 ALDH18A1 MIF MYO5A SCG2 SF3B3 SNRPA1 CNOT1 RANBP6 FMNL2 CREB1 ABCE1 CRABP2 TPI1 ITGB1 RTN4 RBP1 PPP1CA BIN1 ATP6V1E1 EIF3A TSLIG3B ENO3 RAE1 TBCE GMPR2 TES PSMD14 SAE1 ENOPH1 SCAMP1 UBXN7 LZIC DBN1 RAB2A SGTB NAPB TMSB15B CASP3 AP2A1 GNAT3 GSTZ1 MAPRE2 ATP2A2 ANXA2 CDV3 EIF3I LHPP CDC5L IGF2BP1 FHL1 RAB1A SEC24C FAM169A SERPINB9 RPS12 RPL29 RPL28 SCRN1 RNPS1 NAGK RPL21 STXBP1 ARL1 ARF6 RCC2 RAB7A G6PD RPS21 GGCT ZMYND8 PCNP RPL8 UBE2N FARSB CALR ERC1 CTNNB1 XRCC4 RPL6 TNPO3 ILF3 NUP98 MCTS1 GTF2I BASP1 HSP90AA1 VAPA VIM SNX4 L1CAM ATP6V1H ETFB ATP5PO MTCL3 SF3A2 ISYNA1 ANKMY2 SCG3 JAM3 ARPP19 SMU1 MTX2 CPEB4 ALCAM NDUFB11 ASAH1 SMAP1 FAHD1 PPP5C EIF4E ESD QDPR EPB41L1 NEBL YWHAQ AGPS NDUFB1 FAHD2A UBE2G1 CHMP5 IPO5 PRRT2 RBX1 PSME2 SAR1A CBX5 WASF3 TXNDC5 ACTG1 COPS3 ARPC2 DCTN1 PPP3R1 UBE2M YWHAG MRPL40 FIS1 ELAVL2 RPS9 DTD1 PNP PFDN5 HSPA8 AGK NOMO3 TRAPPC3 CPNE4 CPT2 ADD1 LMNB1 HSPA4L DAZAP1 CLTCL1 STOML2 CORO2B CKAP5 RPL24 MCM4 ACTR1B PPME1 UBE2O USP14 CANX SH3BGRL2 ABHD10 GNAI1 SRSF1 SDC3 CAMK2G PSMB3 SEPHS1 CALU RBM39 RPL19 APEH SPCS1 RPL23 PSIP1 ARHGDIA DCTN3 ACTL6A NDUFAB1 THOC3 DRG1 COXFA4 UBE2L3 SH3PXD2B CUTA LSM14A COX4I1 RAB10 PLPPR1 MAP4 ATP5MG DCX TWF2 VPS25 NDUFS6 PDAP1 MACROH2A2 MSI1 IVD ACAA2 SDC2 DNAH8 ADK COPG1 SMARCC1 EIF4A1 SFXN1 PRDX5 LYPD1 ACADM SAR1B PEPD ASRGL1 KHSRP PSMC5 VCP PPP2R5C VIRMA RANGAP1 ADD2 TIPRL ATP6V1C1 RABEP1 SLC25A22 CHMP4B MACF1 LYPLA2 C1QBP SELENOF NUTF2 ATP6V1F PRPF19 ASMTL NDRG3 ACOT7 USP39 STX1B TBCA SNX2 G3BP2 NES HADHB MT-ATP8 CHCHD6 CCT6A PEA15 PDCD6IP PSPC1 RPL35 ATXN10 RAB3B OSBPL8 ARGLU1 ESYT1 UBE2H CPE PUF60 ACTN1 COX7C CENPV GNG2 HNRNPDL ACSL4 MYO18A ARHGAP35 ATP1B2 RAB21 PA2G4 LIN7C SRSF4 RTN3 TMEFF1 NEFL TPR NAP1L5 RAB2B PHB1 FEN1 DYNC2H1 RAPH1 C12orf57 ABRACL LIN28A SPECC1 WDR77 PRKRA ALDOC GRPEL1 DLGAP4 RPL37A SRPRB EBP PRKAR2B RPS5 GPM6A SMC1A TP53I3 HDGFL2 RPS17 RPL27 RPL17 ATP6V1A EXOC1 CFDP1 MAP1LC3A SF3B4 IDH2 GLG1 IMPDH2 EIF1B ACOT13 TARS1 CDC42BPA EML4 RRAS2 MPP2 ALDH2 ATP8A2 PSMD6 TXNDC17 PNN SDHB EIF4G3 SRSF7 CUL3 PPA1 SEC63 HMGB1 USP9X STMN2 EIF2A GSK3B SLC16A1 SDHA ADGRL2 PTBP3 PRPH EEF1G PSMA2 KPNA1 GNA11 CAP1 APRT ARPC5L WARS1 GSTM3 CARS1 SLK CLASP1 CBFB DCAF7 CD151 RANBP2 KIF21B MESD CHCHD3 U2AF1 POU3F2 ACYP2 GSTP1 NARS1 GSTA4 TXNRD1 PGAM1 RAB11A PLCB1 CNTN1 HSPD1 RNH1 REEP1 HNRNPF YARS1 SYP ENO1 SORD PRMT1 FKBP4 SEPTIN9 UGP2 NDUFB5 PFAS GET3 PSMD2 SSR3 CYFIP2 PCYOX1 NUP155 USP7 DYNC1I2 CSNK1A1 MAPK12 TMED5 PSMD3 MYL12A H1-5 PPM1A NSFL1C CS VAT1 SAFB2 RPL15 PGD LONP1 CISD2 HIBCH NRCAM RUVBL2 DNAL1 OLA1 IAH1 PTGES3L-AARSD1 AP2M1 GLOD4 RPS14 ASS1 SLC8A1 ALDH5A1 CXADR PCNA DNM2 RPS18 RNMT RALB NUP62 CNP HMOX2 AASDHPPT NCDN TALDO1 NDUFS5 HMGB3 COPB1 PGM2L1 HSPH1 PSMF1 SLC39A6 RUVBL1 SUGT1 FH USP5 RAB8A ARF4 WNT4 THY1 CPLX1 HINT1 FABP3 H2AC20 HUWE1 SEC11A SF3B5 RPS26 CCT5 RPL3L VDAC1 CTSC RMDN3 VARS1 CORO1A RPL36 AFDN OXSR1 BAG1 PRXL2A SON TOMM5 RPS27 PPM1E CD200 CDC37L1 CTNND1 FSCN1 TPPP3 PYGB PRKAR2A RBM8A SPTB CELF1 RPS15A PAFAH1B2 GNB1 CKB HNRNPH1 OSTF1 SEPTIN3 EIF3C PACSIN2 SEC13 EPS15L1 PPP2R5B GRHPR UBL5 ETFA AKR1B1 CCT8 KIF2A EZR UBXN1 EIF4G1 GNB2 SRP9 UBA52 AIMP1 NDUFA10 MSH6 SOD1 ARF5 ARHGAP1 RPS15 PREP MT-ND4 ERP29 MRPL46 DYNLL2 VTA1 ZRANB2 HDGFL3 AGRN FLOT2 RBFOX2 GLIPR2 ACTB ELAVL1 GAA TUBB8 GDI2 YWHAE DCLK1 HADH SH3BGRL3 LSS GAP43 PRPF6 HP1BP3 EEA1 LIN7A NUP93 PLPBP MICOS10 CAMKV SLC25A24 VDAC3 PPP1R1A RANBP1 SF3A3 PSME1 DDB1 GFUS AHCYL1 CASK UBE2V1 MYH10 ACADSB PHB2 CPNE1 PLEC XRN2 EHD1 PPIB TARDBP BCAS2 PYCR2 HSP90B1 ANK3 FARP1 MVD KHDRBS1 CZIB RAB35 NPM1 AKR1C1 EXOC8 PYM1 HCFC1 SH3GL1 RPS10-NUDT3 RPL9 APEX1 QPRT DIP2B NUDT2 RAC3 PRPS1 TSFM DNAJC9 XRCC5 CCAR2 XPO5 GOT2 NAPG EEF1B2 SYNJ1 PSMC2 PARK7 GTF2F2 SRC AIDA NNT VPS26A LANCL1 ATP6V0D1 RPS24 UQCRC2 GABARAPL2 ROBO1 RAC1 TRA2B MSN MCM2 MT-ATP6 SEPTIN11 SCCPDH SNRPB2 NDUFA9 PRR36 SLC17A6 COX5A FNTA NEFM SH3BGRL PPT1 ATP5MJ RAB1B CAD TPM3 FAM114A2 HNRNPC SYT1 DYNC1I1 ARHGAP29 CUL1 CRKL SPATA31G1 CALB1 PTRHD1 PSMA7 NPLOC4 WDR1 SDHAF2 MANF SUPT16H COPS7B SMARCC2 FUS CTSB COX8A AP2A2 EIF4A3 UBA2 LYPLA1 UGDH PFN2 PITPNA HNRNPK CADM2 PFKM VSNL1 GLYR1 PSME3 CSK PAFAH1B3 COX7A2 RAI14 PLD3 UQCRC1 HEATR1 CTNND2 RPS6KA3 HYOU1 RRM1 ATOX1 FBL DST COX5B RSU1 CAMK2D DLST TWF1 PRDX3 EFTUD2 ACYP1 PCMT1 FOCAD EIF6 HGS KIF5C TF COPS6 FKBP1A EIF3M YBX1 RPL30 ATXN2L NCKAP1 CAPZA2 TMEM126A PRAF2 MCM7 BPNT1 SRM DYNC1LI1 PKIA ATP5PD TRIM36 MAPRE1 HADHA GNG3 PPIL3 NIPSNAP2 KIF5A NASP TRIO CAPZA1 ZC3H13 MYDGF PMVK RPL11 UBL7 SCARB2 PPP2R1A GAPDH GSPT1 ADAR FUBP1 DHX15 DDOST PTMS NAA50 TMCO1 CSTB NHLRC2 DDAH1 ME2 RPLP2 ARL8A MTCH2 SPTBN1 DPM1 RPS25 EPHA4 ATP5F1B UMPS GNAS HIP1 PRPF40A CYC1 HMGN1 RTN1 SND1 CHORDC1 ATAD3A RHOT1 PHF5A PRKCA CTPS2 LMAN1 C11orf58 SCP2 AHCY PABPC4 NEMF TUBB2B PSMD4 EPB41L3 NCAM2 RAB3D ACTC1 GSTM2 NUCLEOLIN NEDD4L NDUFS3 PEBP1 RPS27A ANP32B CLTC STX12 HSPA4 PDIA3 RPL12 SNX12 RPL3 SERBP1 GLRX5 VPS16 MBD3 CCT2 TRMT10C PSMA4 NUMA1 ATP5F1C MAP7D1 NDUFB10 MYO1B LAMTOR5 H2AC21 TNPO1 HNRNPL REEP5 RNASEH2B YWHAZ NOVA1 LUC7L WASF1 PFDN1 CCDC43 ATP2B1 EEF1A2 CACNA2D1 AMPH HSPA9 TSG101 SF3B2 EIF2S1 TMSB10 SCAMP5 UBE2I HNRNPA0 RPL5 CNRIP1 ANKRD13A EIF3F TPPP RAB5B ENO2 RTRAF SDCBP LTA4H TLE5 PARP1 G3BP1 SSB YLPM1 AP1G1 CAP2 MCM6 STX7 SMARCA4 ALDH7A1 SLC12A2 SESTD1 XRCC6 SRSF3 VPS35 SF1 SKIC8 AKR1C2 ELAVL3 CSE1L HPCAL1 RHEB RPL22 GNAI2 RHOB PHYHIPL CORO1C CAND1 SACM1L NSUN2 RABL6 LRRC59 HINT2 RPS4X H2AZ1 CISD1 GLS TPM4 CCAR1 AKR7A2 DIABLO RPL4 ZNF207 ZC3H18 RPL18A RPS11 BZW1 PRDX4 ACLY DHCR7 SUMO2 EDIL3 TCOF1 CNPY3 EIF1 BCLAF1 THYN1 RAD23A CNN2 SEC62 NUDT3 CERS1 RGS10 RARS1 RCN2 EXOC4 RPSA RPS7 PSMD11 SNCG RPL26 DEK HPRT1 NDUFS7 CDC42 NME2 CRTC1 DCTN4 ATP1B3 PLAA SEC22B PCBP1 GPHN DDX3X RPS27L SYN1 NUDCD1 ANXA6 SLC25A6 UBA6 SLC3A2 SGTA RPL27A ACP1 NDUFB9 ASL CIRBP SURF4 TXNDC12 HDLBP EPHX1 SNRPD3 EIF3H HAGH AK1 CYB5R3 ACP2 LSM12 SEPTIN2 ATP5PF HOOK3 MEMO1 SPCS2 PTPN11 NCBP1 PIP4K2B PAIP1 MACROH2A1 RBM4 UBFD1 ATP5F1A NUDC LSM5 LRPAP1 TP53BP1 HDAC2 PPIH NAPA STT3B GANAB PCBP2 ACBD3 SNX6 TM9SF3 TTN CTSD ADD3 RBBP4 H2AX GMPS CTTNBP2NL ATP1A3 CSNK2B CCT7 CFL1 ATP6V1D OPCML CLIP2 SEC31A MAP2K2 PITHD1 THSD7A SRP14 ACAT2 ATL1 GOT1 TMX1 ACTR2 AHNAK TIMM50 COPG2 ATP5PB TIMM44 NDUFV2 KIF21A SELENOH PSMC3 IDH1 CEND1 MATR3 SHTN1 DNAJC5 CRACD PCCB COPB2 USO1 PPP3CA ANXA5 KRAS KPNA2 NDUFB6 LSAMP EDC4 GMFB CCDC6 FAF2 CCDC47 SNW1 OGA NCOA5 CYP51A1 COPZ1 DPYSL3 TFG PFDN6 COX6B1 SMARCA5 TIA1 EIF3D PGK1 EIF5 ACIN1 PYCR1 API5 VPS4A BOLA2 VGF LSM7 CCT4 SSR1 SACS VCAN S100A13 EEF1E1 OCIAD2 PURA PPP6C RPS13 SF3A1 PSMA6 DHX36 KIDINS220 NPEPPS RIMOC1 DCXR STRAP SAMM50 ENAH FAF1 FLNC SLC25A11 AK4 MAP6 PPID ATP5IF1 HNRNPM TBC1D15 PPIL1 MPZL1 CLTB MCM5 CKAP4 XPNPEP1 CBR1 HSPA13 TRIM4 AP2B1 DDT PPP1R2 NCALD HSDL1 FERMT2 COPS2 HNRNPH3 SEH1L STMN1 CD59 EIF4H ERLIN2 PRPSAP2 HSBP1 PANK4 SGPL1 DNAJA2 SPTAN1 LRRC40 NT5C2 PPP1R12A RPS19 ASH2L KPNA4 XPO1 PTGES3 GFRA1 PSMB7 LUC7L3 GDAP1 HSPE1 DPP3 MTDH PRPF8 CFL2 PRKCSH RPL34 ACTR1A ATP1B1 UBA3 RAB3C DNAJC7 OTUB1 PSMD8 PPP2CB EIF4G2 CTPS1 RTCB SEC23A RDX RHOA GLRX3 ELOB FGFBP3 DENR SNU13 MEAF6 TUBB6 UBR4 RPRD1B SF3B1 DPCD SMS NDUFC2 NIT1 SERPINH1 PAK3 UBTF DLD SPOCK1 TIMM13 PSMB2 NSDHL ECI1 DBNL PHGDH VWA3B LIN28B EPB41 CNTNAP5 ISLR2 CACNA2D2 WDR5 GCSH DUSP3 GART BANF1 ZCCHC3 RPLP1 PKM HSD17B12 PBDC1 RBM25 PSMD9 HNRNPA1 MARCKSL1 MTMR9 TSC22D1 SART1 BZW2 GUK1 SMC3 OPA1 SMARCE1 MAP1A SSBP1 SLC25A13 SRSF10 MAPRE3 GDI1 AKAP12 NDUFAF2 PLCG1 ATP6V1G1 ATP2B3 GPD2 PRMT5 HDHD2 SDF2 AP3D1 MECP2 CACYBP CMAS GPS1
